Paper: PMC7482360
Gene lists read by software from the paper's tables and supplementary files (Rummagene). Names were converted to human gene symbols, whatever the organism studied; row order is not kept.

Column: main.nxml--Gene
Caption: genes (OR = 3.2, Fisher’s p = 4.22×10−14), even after excluding known pathogenic variants (**Table 1**)  Annotation of Pathogenic VariantsPKLRMPOHFECSF3RMPLHBBPIEZO1TMPRSS6GP9JAK2WAS
Genes (11): CSF3R, GP9, HBB, HFE, JAK2, MPL, MPO, PIEZO1, PKLR, TMPRSS6, WAS

Column: mmc7.xlsx-Sheet1-Gene_Symbol_HGNC
Caption: thrombotic, and platelet disorders (BPD, 104 genes); and bone-marrow failure (BMF) syndromes (80 genes; **Table S7**)  Table S7. NIHR-RD List of Mendelian Genes, Related to Figure 2The table shows a manually curated list of 314 genes known to cause blood disorders. The list was compiled by expert clinicians involved in the NIHR-RD sequencing project and is to date the most updated resource for blood disease genes and mutations. The genes are divided in 3 (possibly overlapping) categories: Stem cell and Myeloid Disorders (SMD), Bleeding, Thrombotic and Platelet Disorders (BPD) and Bone Marrow Failure (BMF)
Genes (285): ABCB7, ABCG5, ABCG8, ABL1, ACD, ACTN1, ACVRL1, ADAMTS13, AK1, ALAS2, ALDOA, ANK1, ANKRD26, ANO6, AP3B1, AP3D1, ARHGAP26, ARPC1B, ASXL1, ATRX, BCOR, BCORL1, BLOC1S3, BLOC1S6, BRAF, BRCA1, BRCA2, BRIP1, CALR, CBL, CBLB, CBLC, CD40LG, CDAN1, CDC42, CDIN1, CDKN2A, CEBPA, CHST14, CLPB, COL1A1, COL3A1, COL5A1, COL5A2, CSF3R, CTC1, CUX1, CXCR4, CYCS, DDX41, DIAPH1, DKC1, DNAJC21, DNAJC3, DNMT3A, DTNBP1, ELANE, ENG, ENO1, EPB41, EPB42, ERCC4, ERCC6L2, ETV6, EZH2, F10, F11, F12, F13A1, F13B, F2, F5, F7, F8, F9, FANCA, FANCB, FANCC, FANCD2, FANCE, FANCF, FANCG, FANCI, FANCL, FANCM, FBXW7, FERMT3, FGA, FGB, FGG, FLI1, FLNA, FLT3, FYB1, G6PC1, G6PC3, G6PD, GATA1, GATA2, GBA1, GCLC, GFI1, GFI1B, GGCX, GNAS, GNE, GP1BA, GP1BB, GP6, GP9, GPI, GPX1, GRHL2, GSR, GSS, HAX1, HBA1, HBA2, HBB, HBG1, HBG2, HK1, HOXA11, HPS1, HPS3, HPS4, HPS5, HPS6, HRAS, HRG, IDH1, IDH2, IKZF1, ITGA2B, ITGB3, JAG1, JAGN1, JAK2, JAK3, KDM6A, KDSR, KIF23, KIT, KLF1, KLKB1, KMT2A, KNG1, KRAS, LIG4, LMAN1, LPIN2, LYST, MCFD2, MECOM, MPIG6B, MPL, MT-ATP6, MT-ATP8, MT-CO1, MT-CO2, MT-CO3, MT-CYB, MT-ND1, MT-ND2, MT-ND3, MT-ND4, MT-ND4L, MT-ND5, MT-ND6, MYD88, MYH9, MYSM1, NBEA, NBEAL2, NF1, NHP2, NOP10, NOTCH1, NPM1, NRAS, NT5C3A, P2RY12, PALB2, PARN, PDGFRA, PFKM, PHF6, PIEZO1, PIGA, PKLR, PLA2G4A, PLAT, PLAU, PLG, PRKG1, PROC, PROS1, PTEN, PTPN11, RAB27A, RAD21, RAD51, RAD51C, RASGRP2, RBBP6, RBM8A, RHAG, RPL11, RPL15, RPL19, RPL26, RPL27, RPL35A, RPL5, RPL9, RPS10, RPS14, RPS17, RPS19, RPS24, RPS26, RPS27, RPS28, RPS29, RPS7, RTEL1, RUNX1, SAMD9L, SBDS, SEC23B, SERPINC1, SERPIND1, SERPINE1, SERPINF2, SETBP1, SF3B1, SH3BP1, SLC11A2, SLC25A38, SLC2A1, SLC37A4, SLC45A2, SLC4A1, SLFN14, SLX4, SMAD4, SMC1A, SMC3, SPTA1, SPTB, SRC, SRP72, SRSF2, STAG2, STIM1, STK4, STXBP2, TBXA2R, TBXAS1, TERT, TET2, THBD, THPO, TINF2, TMPRSS6, TP53, TPI1, TUBB1, U2AF1, UBE2T, USB1, VIPAS39, VKORC1, VPS13A, VPS13B, VPS13C, VPS13D, VPS33B, VPS45, VWF, WAS, WRAP53, WT1, XRCC2, ZRSR2

Column: mmc4.xlsx-Sheet1-Gene_Symbol_for_Most_Serious_Consequence
Caption: first stage discovery and an additional 141 from the BCX meta-analysis (Tables S3 and **S4**)  Table S4. Additional Conditionally Independent Associations from the Meta-analysis, Related to Figure 1Variants identified using GCTA-COJO that are genome-wide significant (p < 5e-9) and conditionally independent from the UKBB-only association results. All joint results were calculated after regressing out the effect of the variants found in the UKBB-only analyses
Genes (89): ACKR1, ANKRD27, ANKS1A, AP2B1, ARHGAP18, ARHGEF3, ARID1B, ASH1L, ATXN2, BSN, C20orf203, CAPN15, CARMIL2, CASC3, CCND3, CCRL2, CDK6, CEBPE, CHD1, CLPX, DDX23, DNMT3B, DOCK8, EEFSEC, ELANE, EPAS1, ERFE, FCGR2B, FOCAD, FOXO3, GFI1B, H2AZ2, HAAO, HDAC7, HK1, IFI30, IL33, KDM4B, LMBR1L, LYZ, MACF1, MAP4K5, MARK4, MCM9, MPO, MPZL2, MYLK2, NLRC5, NOSTRIN, NPRL3, PEX39, PF4V1, PIEZO1, PLCE1, PTEN, PTPRC, RASA2, RBM38, RHOA, SEMA6C, SH2B3, SIGIRR, SIRPA, SLC12A7, SMOX, SPATA32, SPEF2, SPTB, SV2C, TBKBP1, TBX21, TENT5C, TMEM120B, TMEM14C, TMEM266, TMPRSS6, TNFRSF1A, TNPO1, TNS3, TRIM58, TXNDC5, ULK4, VAV2, XPO7, ZBTB4, ZC3H18, ZFP36L2, ZNF365, ZNG1A

Column: mmc4.xlsx-Sheet1-Ensembl_Gene_ID_s_for_Most_Serious_Consequence
Genes (90): ACKR1, ANKRD27, ANKS1A, AP2B1, ARHGAP18, ARHGEF3, ARID1B, ASH1L, ATXN2, BSN, C20orf203, CAPN15, CARMIL2, CASC3, CCND3, CCRL2, CDK6, CEBPE, CHD1, CLPX, DDX23, DNMT3B, DOCK8, EEFSEC, ELANE, EPAS1, ERFE, FCGR2B, FOCAD, FOXO3, GFI1B, H2AZ2, HAAO, HDAC7, HK1, IFI30, IL33, KDM4B, LMBR1L, LYZ, MACF1, MAP4K5, MARK4, MCM9, MPO, MPZL2, MYLK2, NLRC5, NOSTRIN, NPRL3, PEX39, PF4V1, PIEZO1, PLCE1, PTEN, PTPRC, RASA2, RBM38, RHOA, SEMA6C, SEPTIN1, SH2B3, SIGIRR, SIRPA, SLC12A7, SMOX, SPATA32, SPEF2, SPTB, SV2C, TBKBP1, TBX21, TENT5C, TMEM120B, TMEM14C, TMEM266, TMPRSS6, TNFRSF1A, TNPO1, TNS3, TRIM58, TXNDC5, ULK4, VAV2, XPO7, ZBTB4, ZC3H18, ZFP36L2, ZNF365, ZNG1A

Column: mmc5.xlsx-ST5_vars_finemapped_to_gt_0_95-gene
Caption: 16,643 autosomal associations to a single putative causative variant (> 95% posterior probability [PPFM]) (**Table S5**)  Table S5. Fine-Mapping Posterior Probabilities, Related to Figure 1The table reports all the sentinels fine-mapped to a single causative signal, i.e., having FMPP > 0.95
Genes (697): ABCA6, ABCA7, ABCB6, ABCC1, ACKR1, ACKR2, ACO1, ACOXL, ACSL5, ACTL6B, ACTN1, ACVR1C, ACVRL1, ADAM33, ADAP2, ADGRL4, ADH1B, ADIPOR1, ADRB2, AFF1, AGBL2, AGO2, AGPAT1, AGRP, AHI1, ALAD, ALDOA, ALOX15, AMPD3, ANAPC2, ANGPTL4, ANK1, ANKDD1B, ANKRD17, ANKS1A, ANXA9, AP1B1, APBB1IP, APOBEC3A, APOC1, APOC3, APOE, APPBP2, ARCN1, ARFIP1, ARHGAP21, ARHGAP25, ARHGAP45, ARHGAP9, ARHGEF15, ARHGEF3, ARK2N, ARPC2, ARRDC2, ASB2, ASH1L, ATAD2B, ATP11A, ATP13A1, ATP1B2, ATP1B3, ATR, ATXN10, ATXN7L1, AUTS2, AXIN1, B4GALT1, BAG6, BAK1, BAX, BAZ2A, BBC3, BBX, BCL11A, BCL2, BCL2L11, BCL3, BCL6, BEND3, BID, BLNK, BLVRB, BMF, BORCS5, BRAP, BSN, BTG2, BUD13, BZW2, C2CD5, C3, CABLES1, CAMK4, CAMKV, CAMTA1, CAPZA2, CAV1, CAVIN2, CBFA2T3, CBL, CC2D2A, CCBE1, CCDC124, CCND3, CCR2, CCR7, CCRL2, CD101, CD226, CD2AP, CD36, CD6, CDC25B, CDC42BPB, CDK6, CDKN1B, CDKN2D, CEBPD, CEBPE, CECR2, CEP164, CERS6, CHD9, CHEK2, CHP1, CHRD, CIMAP1A, CKAP2L, CKAP4, CLC, CLCN6, CLEC4M, CLN3, CLUH, CMIP, CNN2, COL4A1, CPS1, CREB5, CSF1, CSF2RB, CSF3, CSF3R, CTNNBIP1, CUEDC1, CUL4A, CUX1, CX3CR1, CXCL12, CXCL6, CXCR2, CYB5D1, CYFIP1, CYP21A2, CYP4F22, CYRIB, D2HGDH, DAPK2, DCAF4, DDC, DDO, DDX39A, DEFA1B, DENND2C, DENND2D, DHX38, DLG4, DNAJC13, DNAJC5, DNM3, DNMT3A, DNTTIP1, DOCK10, DOCK8, DOK2, DPCD, DRC12, DSE, DTHD1, DUSP22, E2F2, EFCAB12, EGFR, EGLN2, EHBP1L1, EHD3, EIF2AK4, EIF4E3, ELF1, ELMO1, EMID1, EMSY, ENTPD5, EP400, EPB41, EPB41L5, EPHX3, EPO, EPS15L1, ERG, ERI1, ESR2, ETS1, ETV6, EVI5, EXOC2, EXOC3L2, EXOC3L4, EXOC7, F10, FADS1, FAM117A, FBLN7, FCER1G, FCGR3B, FCGRT, FECH, FERMT3, FGD2, FGFRL1, FLT3, FN3K, FOXO1, FOXP1, FPR1, FUT8, GAA, GAL3ST4, GAS6, GATA2, GCKR, GCNT1, GCSAML, GDF2, GFI1B, GINS1, GLIS3, GLRX, GLRX5, GMPR, GMPR2, GP1BA, GP9, GREM2, GRIK5, GRK5, GRK6, GSE1, GSTM1, GTF3C1, GTF3C5, GYPA, GYPC, HABP2, HBA2, HBB, HBM, HBS1L, HCAR1, HDAC7, HDGFL2, HFE, HGFAC, HIP1, HIVEP3, HK1, HKDC1, HLA-A, HLA-B, HLA-C, HLA-DQA1, HLA-DQB1, HLA-DRB5, HMGB1, HNF4A, HOXD11, HS6ST1, HSPA6, HTT, ICAM1, ICOSLG, IFITM2, IFRD2, IGF1R, IKZF1, IL17RA, IL27RA, IL2RA, IL5RA, IL7, INHBE, INPP5D, IP6K2, IP6K3, IQGAP1, IQGAP2, IRF2BP2, IRF4, IRF8, IRS2, ITGAD, ITGB2, ITM2C, ITPK1, JAG1, JAK1, JAK2, JAML, JMJD1C, JPH2, KALRN, KANK2, KAT2B, KCNN1, KCNN4, KCTD17, KCTD20, KDELR2, KDM6B, KDM7A, KEL, KIF1B, KIF23, KIF26A, KLF16, KLF2, KLF3, KRI1, KRT8, LCP1, LCT, LDLRAP1, LIPG, LNX2, LPAR5, LPL, LPP, LRRC8D, LSM2, LSP1, LST1, LTA, LTBR, LTN1, LUC7L, LYZ, MAFB, MAML2, MAPKAPK5, MARK3, MAST2, MAST4, MCM4, MCOLN1, MEAK7, MECOM, MED16, MEGF11, MEIOC, MFSD2B, MGAT3, MGAT4B, MICALL1, MIDEAS, MIDN, MLLT1, MN1, MOV10L1, MPL, MPO, MPRIP, MRPL22, MRPS14, MRTFA, MTHFR, MTX1, MUC22, MYB, MYBL2, MYH9, MYO9B, NAA30, NACA, NBN, NCAPH2, NCLN, NDOR1, NEO1, NFATC1, NFATC2, NFIX, NFKB1, NFKBIE, NFRKB, NHERF1, NHERF2, NINJ2, NKD2, NKX2-3, NLRC5, NOL4L, NOS3, NPLOC4, NPRL3, NRIP1, NSMCE2, NT5C3A, NUP210L, NYAP1, OBP2B, OLIG2, OSBP2, OSBPL1A, OSER1, OSMR, OTUD4, OVOL2, OXSR1, P2RY2, PACC1, PBX1, PCNX3, PDE3B, PDE4A, PDGFC, PDIA2, PDIA5, PDLIM1, PDS5A, PEAR1, PELO, PEPD, PEX12, PEX39, PFKL, PFKM, PHF23, PIEZO1, PIK3AP1, PIK3CA, PIM1, PIP5K1B, PITPNM2, PKD2L1, PKLR, PLA2G12A, PLAGL1, PLAUR, PLCB2, PLCB3, PLCL2, PLD1, PLEK, PLEK2, PLEKHA6, PLEKHG3, PLEKHG4, PLG, PLS1, PLVAP, PLXNB2, POP7, PPARD, PPP1R16B, PPP6R1, PRC1, PRDM16, PRG3, PRIM1, PRKAG1, PRKAG2, PRKAG3, PRKAR1B, PRKCE, PRODH, PRR5L, PSG1, PSMB5, PTBP1, PTPN11, PTPN7, PTPRC, PTPRH, PTTG1IP, PVR, PYCR3, R3HDM4, RAD50, RAI14, RASA2, RASGRP4, RASSF3, RBFOX2, RBL1, RBM47, RBM6, RBMS1, RCBTB1, RCL1, RCOR1, RCSD1, RHAG, RHCE, RHOF, RIN2, RIOK3, RMI2, RND3, RNF145, RNF43, RNPEPL1, RPA1, RPN1, RPS15, RREB1, RSPH6A, RTTN, RUNX1, S1PR1, S1PR2, S1PR4, SATB1, SAV1, SBF1, SBNO2, SCGB1C1, SCO2, SEL1L, SERTAD2, SETD2, SH2B3, SH3BP4, SHARPIN, SHROOM3, SIGLEC5, SIN3A, SIPA1, SIRPA, SIRT3, SKIC2, SLC12A7, SLC17A2, SLC1A1, SLC25A20, SLC25A37, SLC30A7, SLC31A2, SLC35D1, SLC39A8, SLC4A1, SLC4A2, SLC7A10, SLC9D1, SLFN14, SMAD3, SMG9, SMIM1, SMOC1, SMOX, SNX10, SNX8, SOS2, SPATA6L, SPECC1, SPHK1, SPHK2, SPI1, SPIC, SPIDR, SPTA1, SPTB, SPTBN1, SRP9, SRSF4, ST3GAL4, STAB2, STAT5B, STAT6, STK38, STK4, STMP1, STRN, STX7, SUSD6, SV2C, SVEP1, SYK, TAGLN2, TAOK1, TBC1D14, TBX21, TBX6, TCF25, TCF7, TENT4B, TENT5A, TENT5C, TERT, TESK2, TF, TFAP2B, TFAP4, TFR2, TFRC, TGIF1, THPO, TK1, TLN2, TMC6, TMC8, TMCC2, TMEM120B, TMEM131L, TMEM50A, TMEM86B, TMPRSS6, TNFAIP2, TNFAIP8, TNFRSF10B, TNFRSF10C, TNFRSF13B, TNFRSF1A, TNFRSF1B, TNFRSF8, TNFSF12, TNFSF13B, TNPO1, TNRC6A, TNS1, TNXB, TP53, TPGS1, TPM1, TPM4, TRABD, TREML2, TRERF1, TRIM10, TRIM26, TRIM40, TRIM5, TRIM58, TRRAP, TSBP1, TSLP, TSPAN32, TSPAN9, TTC28, TTC39C, TTYH3, TUBB1, TUBB2A, TYK2, UBAC1, UBASH3A, UBE2O, UBR1, UGCG, UQCRC1, USP10, USP4, USP49, VAV1, VDR, VEGFA, VLDLR, VSIR, VWF, WDR41, WHR1, WIZ, WNT9B, XPO1, YIPF2, ZAN, ZBTB16, ZBTB35, ZBTB4, ZC3H18, ZC3H4, ZEB2, ZFPM1, ZFPM2, ZHX2, ZMIZ1, ZMYND8, ZNF469, ZNF516, ZNF594, ZNF710, ZNF76, ZNF800, ZNF831, ZNRF3, ZPR1, ZSCAN5A, ZYX

Column: mmc5.xlsx-ST5_vars_finemapped_to_gt_0_95-ENS
Genes (697): ABCA6, ABCA7, ABCB6, ABCC1, ACKR1, ACKR2, ACO1, ACOXL, ACSL5, ACTL6B, ACTN1, ACVR1C, ACVRL1, ADAM33, ADAP2, ADGRE5, ADGRL4, ADH1B, ADIPOR1, ADRB2, AFF1, AGBL2, AGO2, AGPAT1, AGRP, AHI1, ALAD, ALDOA, ALOX15, AMPD3, ANAPC2, ANGPTL4, ANK1, ANKDD1B, ANKRD17, ANKS1A, ANXA9, AP1B1, APBB1IP, APOBEC3A, APOC1, APOC3, APOE, APPBP2, ARCN1, ARFIP1, ARHGAP21, ARHGAP25, ARHGAP45, ARHGAP9, ARHGEF15, ARHGEF3, ARK2N, ARPC2, ARRDC2, ASB2, ASH1L, ATAD2B, ATP11A, ATP13A1, ATP1B2, ATP1B3, ATR, ATXN10, ATXN7L1, AUTS2, AXIN1, B4GALT1, BAG6, BAK1, BAX, BAZ2A, BBC3, BBX, BCL11A, BCL2, BCL2L11, BCL3, BCL6, BEND3, BID, BLNK, BLVRB, BMF, BORCS5, BRAP, BSN, BTG2, BUD13, BZW2, C2CD5, C3, CABLES1, CAMK4, CAMKV, CAMTA1, CAPZA2, CAV1, CAVIN2, CBFA2T3, CBL, CC2D2A, CCBE1, CCDC124, CCND3, CCR2, CCR7, CCRL2, CD101, CD226, CD2AP, CD36, CD6, CDC25B, CDC42BPB, CDK6, CDKN1B, CDKN2D, CEBPD, CEBPE, CECR2, CEP164, CERS6, CHD9, CHEK2, CHP1, CHRD, CIMAP1A, CKAP2L, CKAP4, CLC, CLCN6, CLEC4M, CLN3, CLUH, CMIP, CNN2, COL4A1, CPS1, CREB5, CSF1, CSF2RB, CSF3, CSF3R, CTNNBIP1, CUEDC1, CUL4A, CUX1, CX3CR1, CXCL12, CXCL6, CXCR2, CYB5D1, CYP21A2, CYP4F22, CYRIB, D2HGDH, DAPK2, DCAF4, DDC, DDO, DDX39A, DEFA1B, DENND2C, DENND2D, DHX38, DLG4, DNAJC13, DNAJC5, DNM3, DNMT3A, DNTTIP1, DOCK10, DOCK8, DOK2, DPCD, DRC12, DSE, DTHD1, DUSP22, E2F2, EFCAB12, EGFR, EGLN2, EHBP1L1, EHD3, EIF2AK4, EIF4E3, ELF1, ELMO1, EMID1, EMSY, ENTPD5, EP400, EPB41, EPB41L5, EPHX3, EPO, EPS15L1, ERG, ERI1, ESR2, ETS1, ETV6, EVI5, EXOC2, EXOC3L4, EXOC7, F10, FADS1, FAM117A, FBLN7, FCER1G, FCGR3B, FCGRT, FECH, FERMT3, FGD2, FGFRL1, FLT3, FN3K, FOXO1, FOXP1, FPR1, FUT8, GAA, GAL3ST4, GAS6, GATA2, GCKR, GCNT1, GCSAML, GFI1B, GINS1, GLIS3, GLRX, GLRX5, GMPR, GMPR2, GP1BA, GP9, GREM2, GRIK5, GRK5, GRK6, GSE1, GSTM1, GTF3C1, GTF3C5, GYPA, GYPC, H2BC4, HABP2, HBA2, HBB, HBM, HBS1L, HCAR1, HDAC7, HDGFL2, HFE, HGFAC, HIP1, HIVEP3, HK1, HKDC1, HLA-A, HLA-B, HLA-C, HLA-DQA1, HLA-DQB1, HLA-DRB5, HMGB1, HNF4A, HOXD11, HS6ST1, HSPA6, HTT, ICAM1, ICOSLG, IFITM2, IFRD2, IGF1R, IKZF1, IL17RA, IL27RA, IL2RA, IL5RA, IL7, INHBE, INPP5D, IP6K2, IP6K3, IQGAP1, IQGAP2, IRF2BP2, IRF4, IRF8, IRS2, ITGAD, ITGB2, ITM2C, ITPK1, JAG1, JAK1, JAK2, JAML, JMJD1C, JPH2, KALRN, KANK2, KAT2B, KCNN1, KCNN4, KCTD17, KCTD20, KDELR2, KDM6B, KDM7A, KEL, KIF1B, KIF23, KIF26A, KLF16, KLF2, KLF3, KRI1, KRT8, LBHD1, LCP1, LCT, LDLRAP1, LIPG, LNX2, LOC107986837, LPAR5, LPL, LPP, LRRC8D, LSM2, LSP1, LST1, LTA, LTBR, LTN1, LUC7L, LYZ, MAFB, MAML2, MAPKAPK5, MARCHF3, MARK3, MAST2, MAST4, MCM4, MCOLN1, MEAK7, MECOM, MED16, MEGF11, MEIOC, MFSD2B, MGAT3, MGAT4B, MICALL1, MIDEAS, MIDN, MLLT1, MN1, MOV10L1, MPL, MPO, MPRIP, MRPL22, MRPS14, MRTFA, MTHFR, MTX1, MUC22, MYB, MYBL2, MYH9, MYO9B, NAA30, NACA, NBN, NCAPH2, NCLN, NDOR1, NEO1, NFATC1, NFATC2, NFIX, NFKB1, NFKBIE, NFRKB, NHERF1, NHERF2, NINJ2, NKD2, NKX2-3, NLRC5, NOL4L, NOS3, NPIPB2, NPLOC4, NPRL3, NRIP1, NSMCE2, NT5C3A, NUP210L, NYAP1, OBP2B, OLIG2, OSBP2, OSBPL1A, OSER1, OSMR, OTUD4, OVOL2, OXSR1, P2RY2, PACC1, PBX1, PCNX3, PDE3B, PDE4A, PDGFC, PDIA2, PDIA5, PDLIM1, PDS5A, PEAR1, PELO, PEPD, PEX12, PEX39, PFKL, PFKM, PHF23, PIEZO1, PIK3AP1, PIK3CA, PIM1, PIP5K1B, PITPNM2, PKD2L1, PKLR, PLA2G12A, PLAGL1, PLAUR, PLCB2, PLCB3, PLCL2, PLD1, PLEK, PLEK2, PLEKHA6, PLEKHG3, PLEKHG4, PLG, PLS1, PLVAP, PLXNB2, POP7, PPARD, PPP1R16B, PPP6R1, PRC1, PRDM16, PRG3, PRIM1, PRKAG1, PRKAG2, PRKAG3, PRKAR1B, PRKCE, PRODH, PRR5L, PSMB5, PTBP1, PTPN11, PTPN7, PTPRC, PTPRH, PTTG1IP, PVR, PYCR3, R3HDM4, RAD50, RAI14, RASA2, RASGRP4, RASSF3, RBFOX2, RBL1, RBM47, RBM6, RBMS1, RCBTB1, RCL1, RCOR1, RCSD1, RHAG, RHCE, RHOF, RIN2, RIOK3, RMI2, RND3, RNF145, RNF43, RNPEPL1, RPA1, RPN1, RPS15, RREB1, RSPH6A, RTTN, RUNX1, S1PR1, S1PR2, S1PR4, SATB1, SAV1, SBF1, SBNO2, SCGB1C1, SEL1L, SERTAD2, SETD2, SH2B3, SH3BP4, SHARPIN, SHROOM3, SIN3A, SIPA1, SIRPA, SIRT3, SKIC2, SLC12A7, SLC17A2, SLC1A1, SLC25A20, SLC25A37, SLC30A7, SLC31A2, SLC35D1, SLC39A8, SLC4A1, SLC4A2, SLC7A10, SLC9D1, SLFN14, SMAD3, SMG9, SMIM1, SMOC1, SMOX, SNX10, SNX8, SOS2, SPATA6L, SPECC1, SPHK1, SPHK2, SPI1, SPIC, SPIDR, SPTA1, SPTB, SPTBN1, SRP9, SRSF4, ST3GAL4, STAB2, STAT5B, STAT6, STK38, STK4, STMP1, STRN, STX7, SUSD6, SV2C, SVEP1, SYK, TAGLN2, TAOK1, TBC1D14, TBX21, TBX6, TCF25, TCF7, TENT4B, TENT5A, TENT5C, TERT, TESK2, TF, TFAP2B, TFAP4, TFR2, TFRC, TGIF1, THPO, TK1, TLN2, TMC6, TMC8, TMCC2, TMEM120B, TMEM131L, TMEM50A, TMEM86B, TMPRSS6, TNFAIP2, TNFAIP8, TNFRSF10B, TNFRSF10C, TNFRSF13B, TNFRSF1A, TNFRSF1B, TNFRSF8, TNFSF12, TNFSF13B, TNPO1, TNRC6A, TNS1, TNXB, TP53, TPGS1, TPM1, TPM4, TRABD, TREML2, TRERF1, TRIM10, TRIM26, TRIM40, TRIM5, TRIM58, TRRAP, TSBP1, TSLP, TSPAN32, TSPAN9, TTC28, TTC39C, TTYH3, TUBB1, TUBB2A, TYK2, UBAC1, UBASH3A, UBE2O, UBR1, UGCG, UQCRC1, USP10, USP4, USP49, VAV1, VDR, VEGFA, VLDLR, VSIR, VWF, WDR41, WHR1, WIZ, WNT9B, XPO1, YIPF2, ZAN, ZBTB16, ZBTB35, ZBTB4, ZC3H18, ZC3H4, ZEB2, ZFPM1, ZFPM2, ZHX2, ZMIZ1, ZMYND8, ZNF469, ZNF516, ZNF594, ZNF710, ZNF76, ZNF800, ZNF831, ZNRF3, ZPR1, ZSCAN5A, ZYX

Column: mmc9.xlsx-splice_variants_ukbb_PP001_delt-SYMBOL
Caption: S3F. Of these, 11 (10%) were rare (MAF < 1%) and confidently fine-mapped (PPFM>0.5; **Table S9**)  Table S9. Splice Variants Associated with Blood Traits, Related to Figure 4Putative splice variants fine-mapped for blood trait associations (SpliceAI delta score > 0.2 and fine-mapped PPFM > 0.001). var, variant ID in chromosome:position:allele1:allele2 format; rsid, variant RSID; chr, chromosome; pos, position; ref, reference allele; alt, alternate allele; SYMBOL, spliced target gene; STRAND, strand with splicing effect; DIST, distance between canonical and newly created splice sites; DS_AG, Delta score (acceptor gain); DS_AL, Delta score (acceptor loss); DS_DG, Delta score (donor gain); DS_DL, Delta score (donor loss); DP_AG, Delta score (acceptor gain); DP_AL, Delta score (acceptor loss); DP_DG, Delta score (donor gain); DP_DL, Delta score (donor loss); PPFM, fine-mapped posterior probability; AF_Allele2, frequency of alternate allele; trait, blood trait; frame, effect of splice variant on reading frame
Genes (103): ACSS2, ACVR2A, ADGRG6, AKAP8L, ALG6, ANK1, APOC3, ARHGAP25, ATXN2L, BACC1, BPI, C9orf43, CABP4, CAPN12, CCDC125, CCDC88B, CD244, CD33, CDH23, CPA3, DNAJC13, EGF, EIF2AK1, EIF6, ELAVL1, ELOVL7, FAM186A, FAM227A, FANCI, FKBP10, GARIN2, GCSAML, GIPR, GP9, GRAMD1A, HARS1, HEATR3, HLA-A, HLA-B, HLA-C, HPN, IL17RA, IL33, JAML, LPL, LRCH4, LTA, LTF, MAST3, MEI1, MOGS, MPO, MS4A3, MST1, NOSTRIN, OR14A16, OR52E6, P2RX2, PARP9, PATE4, PCM1, PEAR1, PFKM, PIEZO1, PLA2G12A, PLD1, POLR1G, PPP2R1B, PRRG2, PRSS33, PXK, PYGB, RAPGEF3, RBM23, RDM1, RNF215, RPS16, S100A14, SEC14L4, SEL1L, SERPINA1, SERPINB11, SLC15A2, SLC22A23, SPN, SPO11, STYXL1, TFR2, TLN1, TRIM65, TSGA10IP, TYK2, U2AF1L4, UBASH3A, UBTF, ULK3, ULK4, UNC13D, VEGFB, VPS11, WDR48, ZNF512B, ZNF598

Column: mmc8.xlsx-phewas_sig_phenos-nearest_gene
Caption: were 112 significant associations involving 27 variants (Bonferroni-corrected p threshold of 9.45×10−5; Figure 4B, **Table S8**)  Table S8. PheWAS Results, Related to Figure 4Phenome-wide association study (pheWAS) significant associations between blood trait variants and other clinical phenotypes. var, variant ID in chromosome:position:allele1:allele2 format; ID, variant RSID; pheno, pheWAS phenotype associated with variant; trait, blood trait associated with variant; effect_allele, allele corresponding to GWAS effect sizes; blood_beta; GWAS effect size for the blood phenotype; PPFM, fine-mapped posterior probability; VEP_cons_most_serious, VEP most serious consequence; num_cases, number of cases of the pheWAS phenotype; maf, variant minor allele frequency; beta, GWAS effect size for the pheWAS phenotype; sebeta, GWAS standard error of the effect size for the pheWAS phenotype; pval, GWAS p value for the pheWAS phenotype; nearest_gene, nearest gene to the variant
Genes (25): ADCY7, AMPD3, APOA5, APPBP2, CFB, CHEK2, DLG4, FCGRT, GSDMC, IQGAP2, LIN52, MICA, MITF, NHERF1, NHERF2, PCYT1A, PDE3B, PIEZO1, PRC1, TRIM10, TTC28, XPO7, ZNF800, ZNRF3, ZPR1
